Paper: PMC5279869
Source: Rummagene, which extracts columns of genes from supplementary tables. Genes are given as human symbols even where the study used another organism, and not in the table's order.

Column: mmc2.xlsx-Table_S1-Unnamed_1
Caption: We used more than 150 high-quality antibodies targeting mainly total and phosphorylated proteins (see **Table S1**)  Table S1. RPPA Antibody List, Related to Figure 2 and STAR MethodsDetails of antibodies contained in each RPPA dataset. The presented analyses focused on phosphoprotein antibodies that were present across all three RPPA datasets, as indicated in the table
Genes (140): ACACA, ACVRL1, AKT1S1, ANXA1, ANXA7, AR, BAD, BAK1, BAX, BCL2, BCL2L1, BCL2L11, BECN1, BID, BIRC2, BRAF, CASP3, CASP7, CASP9, CAV1, CCNB1, CCND1, CCNE1, CDH1, CDH2, CDH3, CDKN1A, CDKN1B, CHEK1, CHEK2, CLDN7, COL6A1, CTNNA1, CTNNB1, DIABLO, DVL3, EEF2, EEF2K, EGFR, EIF4E, EIF4EBP1, EIF4G1, ERBB2, ERBB3, ERCC1, ERRFI1, ESR1, FN1, FOXM1, FOXO3, GAB2, GATA3, IGF1R, IGFBP2, INPP4B, IRS1, ITGA2, JUN, KDR, KIT, KRAS, LCK, MAP2K1, MAPK14, MAPK8, MAPK9, MAPT, MET, MGMT, MRE11, MSH2, MSH6, MTOR, MYC, MYH11, NCOA3, NDRG1, NF2, NOTCH1, NOTCH3, NRAS, PARK7, PARP1, PCNA, PDCD4, PDK1, PEA15, PECAM1, PGR, PIK3CA, PIK3R1, PRKAA1, PRKCA, PRKCD, PTCH1, PTEN, PTGS2, PTK2, PXN, RAB25, RAD50, RAD51, RAF1, RB1, RBM15, RELA, RICTOR, RPS6, RPS6KA1, RPS6KB1, RPTOR, SCD, SMAD1, SMAD3, SMAD4, SNAI1, SRC, SRSF1, STAT3, STAT5A, STMN1, SYK, TFRC, TGM2, TIGAR, TP53, TP53BP1, TSC1, TSC2, TTF1, VASP, VHL, WWTR1, XIAP, XRCC1, YAP1, YBX1, YWHAB, YWHAE, YWHAZ
